Paper: PMC7905040
Source: Rummagene, which extracts columns of genes from supplementary tables. Genes are given as human symbols even where the study used another organism, and not in the table's order.

Column: Table_3.XLSX-BTF3_MS_Proteins-Unnamed_3
Caption: IgG as a negative control, 542 proteins exhibited BTF3 specific expression (Figure 4A and **Supplementary Table 3**)  Click here for additional data file
Genes (623): RFC1, RPL17, AHNAK, RPS25, KIF4A, HSPB1, RPS13, KIF2A, DDX6, IGF2BP1, RACK1, HSP90B1, SH3BGRL2, TRIM29, CALM1, RPL36, SRPK2, CFL1, TCF7L2, DDX50, CORO6, ACTR3, RGPD3, ATP11C, HSPA1A, RPL3, LYAR, RPL35A, KRT18, RPLP0, LMNA, ARHGAP4, TOP1, PRMT1, SRRM2, FLII, TUBA4B, ACTG1, SNRPD3, CEP170, KRT10, DNAJA1, IGF2BP3, HDAC2, SKIDA1, CHMP3, MRPL11, PKP3, MECP2, FMR1, PRDX1, ARPC4, CASZ1, PLEC, PSMC1, PDCD6IP, TRIM28, MYL11, RPS19, SRSF5, HERC2, RAB10, H2BC5, TUBB2B, CALM2, ITPRID2, OPA1, MYO6, RAI14, RPL37A, DKC1, SRSF2, TWF1, TECR, PRDX2, HNRNPH1, XRN2, ARPC5L, PDLIM7, NONO, RPL7A, ACTR2, MYO1D, RPL38, FHL2, G3BP1, RPS15, SHKBP1, CHD1L, LIMS1, RGPD8, H3C1, SPTBN1, ACAA2, RPL15, H4C1, YWHAQ, ACADVL, HSPA5, GAR1, RPS23, TFE3, MYH2, RPL24, SEPTIN9, CNBP, HNRNPF, TRPV2, CDX2, MORC2, MYL10, XRCC1, U2AF2, RPL27, DR1, EIF3B, SLC2A1, RPL9, SRRM1, ITSN2, TUBB4B, VAPA, CLTA, CHMP5, BTF3, HNRNPM, RPL8, ARPC1B, DHCR7, YBX1, KRT1, RPL31, S100A4, H2BC12, RPLP2, RSL1D1, HADHB, NACA, BCLAF1, HSPD1, RPL21, MRPS26, SPECC1, KPNB1, DHX9, HNRNPA2B1, MPHOSPH8, SLC25A6, MYH7, UBTF, SHROOM3, THRB, RPA2, RPS5, DSTN, RALY, HNRNPK, EIF3D, PPP1R12A, CORO1B, PRNP, BTF3L4, MTA1, H3C15, FUS, FOXK1, TRIM25, BMAL1, TNIP1, KRT19, KRT5, LGALS1, SRSF7, TJP1, COPG2, TJP2, VPS4A, SIPA1L3, SRSF3, RAB13, CALD1, SAR1B, PTCD3, RTCB, MYO1B, PAWR, NAP1L4, RPA3, H2AZ1, RPL22, CALCOCO2, ACTBL2, H2BC3, EHD4, TPM1, TXN, ERH, NDUFA9, TRA2B, RPL19, RPL29, LYPLAL1, RRBP1, LEMD2, OSBPL3, RFC5, ILK, RFC3, TOP3A, H2AC21, RPL28, RPL11, EEF1A1, CLTC, LMNB1, PKP2, ACTN4, SSBP1, CANX, ARPC3, SMG1, CORO1C, CAD, SFPQ, GNG12, GNAI2, SVIL, RPL14, SLC25A3, LGR6, YWHAB, U2AF1, H2AZ2, KHSRP, MYL1, MCM3, ITPR2, FARP1, KRT14, MTA3, RAN, PABPC1, NOP58, SRP9, MYH9, PHF6, PRPF8, RPS8, THRAP3, CEBPZ, H3-4, RPA1, RBBP7, MKI67, HNRNPU, ZC3HAV1, RPS27, SPTB, DCD, RPS2, RPL27A, CHMP4B, MYH14, FTH1, DHCR24, SNU13, GAS2L3, SYK, SERPINH1, EIF2S1, RANBP1, TMEM33, CALU, RPL32, PSMD2, RPS11, H2BC21, RPS16, SMTN, TOP2A, HSPA9, H2BC12L, HIRA, SNRNP200, RPS6, SIPA1L1, DYNC1H1, RPS12, CAPZA1, CHMP4A, RCN2, FXR2, RHOQ, YWHAH, RBMX, RANBP2, HSPA4, PPIA, CHMP2A, ADAR, EIF4A1, DDX21, H2BC18, MYL12B, LARP1, HSP90AB1, ZNF207, HSPH1, GNB2, LIG3, TADA2B, XRCC5, GET4, PTBP1, RUVBL1, H2BC13, RPL26, MCM7, CDC42, H2BC15, RPL12, LGALS8, HNRNPL, RPS26, CCT3, UBAP2L, THRA, RPS9, RPL36A, RPL13A, ILF2, ZAP70, RPS27A, NUCLEOLIN, CSDE1, RPS3, ABCF2, EEF2, KRT8, LRPPRC, MYL6, GNAI1, ANXA2, FLNB, RPL18, SNRPG, MYO1C, YAP1, CAPRIN1, CD59, TUFM, PFN1, CDX1, PKM, KIF4B, RPS17, RPL23, HNRNPA3, SPTAN1, BANP, IMPDH2, CUX1, SPECC1L, YWHAG, NIPSNAP2, PROX1, PRF1, RPS20, SUGT1, GSN, DDX3X, GRN, TUBA4A, LIMS3, VRK3, GTF2I, G3BP2, ENO1, RUVBL2, IST1, BAG2, TFAM, IQGAP2, TSLIG3A, RPSA, TCOF1, VIL1, SERBP1, STAMBP, TBL2, DHX30, TRA2A, ALDOA, AP2A1, SHANK3, ITSN1, IGF2BP2, RPL6, MATR3, CNOT12, RGPD5, TPM4, ATAD3A, RCN1, HSPA8, YWHAZ, EEF1G, SRSF6, TPM3, PGAM5, NUDT21, PRPF6, ARPC2, RPL10, SNRPD2, RPL30, SUPT16H, DDX47, DDX1, BUB3, RPS14, TAX1BP1, PTGES3, EFHD2, RPL7, PARP1, EIF2S3, CHTOP, TFCP2, RTRAF, CHMP1A, COPG1, SRP14, ATXN2L, MYO5A, PABPC4, FASN, PRSS1, H1-0, PPP1R12C, VCP, RPS10, ATAD3B, TCF7, PCBP1, UPF1, PDE4A, RGPD4, PHGDH, NHP2, WDR5, TP53, CBFB, H1-4, PRKDC, STRAP, SQSTM1, ABLIM1, DDX17, HDAC1, PPFIBP1, ATP5F1A, CHMP1B, ACTA1, KHDRBS1, NUMA1, HNRNPA1, LMO7, RPLP1, DCTN4, LRRC59, TMOD3, CHD7, LASP1, KIAA1217, NES, CDX4, HSP90AA1, BANF1, EIF4H, CEP55, RPL35, RPS15A, XRCC6, PCBP2, BCAR1, HADHA, TWNK, SRSF1, EBNA1BP2, SEC16A, HNRNPC, RPS24, HSPA1B, SKP1, C4orf54, MYH10, TBP, NFAT5, TCF7L1, MPRIP, LAMB1, MYL6B, TXLNA, CHD4, RPS18, SLC25A13, LEF1, LIMA1, RAD50, HNRNPR, TUBB2A, RUNX3, KRT9, CTNNB1, FLG2, ARF4, THOC7, RPL18A, TUBB, UACA, RPS7, TUBA1A, LUZP1, H2BC14, H2BC9, PSMD8, TGM2, MFGE8, EIF5A, CAPZB, C1QBP, CALM3, KRT23, DNAJA2, LILRB4, STAU1, RPL23A, MYL9, TUBB6, MYBBP1A, SAFB, SSRP1, DDX18, SLC25A5, MYO18A, ACTB, MTA2, H1-2, DLST, UTP18, TMT1B, RBM14, SAR1A, TPI1, NCOA4, RPS4X, MRPS25, NOP56, ACTR1A, RPL4, H1-5, RPL5, LIMS4, VIM, ACTN1, MRPS6, PCM1, LSM12, DSP, SYNCRIP, GAPDH, DYNLL1, CAPZA2, CCT4, HRNR, RUNX1, ELAVL1, DBN1, NOP10, VPS4B, H2BC11, ATP5F1C, MYO1E, LOC102724594, RPL34, INF2, PPP1CB, RPL36AL, H3-3A, CALML3, RPL10A, NPM1, FXR1, TXLNG, RBBP4, PPP1CA, EIF2AK2, ILF3, DDX5, EMD, MAP1B, H2BC17, RPL13, TOMM20, DRAP1, DHX15, YWHAE, HNRNPUL1, CHMP2B, POLRMT, SMARCAL1, TARDBP, TMPO, PDIA3, RPS3A, PRKRA, LRRFIP2, FBL, EIF4G1, HMGA1, ITPR3, FLNA

Column: Table_2.XLSX-Sheet1-Unnamed_17
Caption: total, ChIP-Seq analysis revealed 149 genes with significant differential peaks between the two groups (**Supplementary Table 2**)  Click here for additional data file
Genes (66): TRIB1, SENP7, CHD1L, TALDO1, OPRL1, EPHA3, ULBP1, ZBTB5, KRAS, TPTE, BTF3, CUX1, C11orf87, PDE1A, NDUFS7, LCORL, HCN1, ST8SIA1, MAMDC2, DCUN1D4, GAMT, RUMY3, CHD6, BET1, C2CD5, DAPP1, ZNF285, TBC1D5, TAC1, ARHGEF16, FRG2B, EMB, ZNF707, HSPA2, FOXD4L5, MYLK2, CTTN, GTPBP10, DEFB115, SEMA3C, SEMA3E, DHX32, GDA, CWH43, CCT8L2, NXPE2, GNG4, SLC39A10, MMEL1, KCNJ18, ZNF565, PTPRO, POTEA, HMCN1, SPRY3, TM7SF3, RERGL, PDCD2L, KDELR2, LOC102723475, MTERF1, SP4, PROS1, DUX4, NAMPT, DCAF5
